Paper: PMC12827279
Gene lists read by software from the paper's tables and supplementary files (Rummagene). Names were converted to human gene symbols, whatever the organism studied; row order is not kept.

Column: 41419_2025_8319_MOESM1_ESM.xlsx-Sup_table_4-Supplementary_Table_4
Genes (10): ACSL1, ACSL3, ACSL4, ACSL5, ACSL6, AIFM2, AKR1C1, AKR1C2, AKR1C3, ALOX15

Column: 41419_2025_8319_MOESM1_ESM.xlsx-Sup_table_4-Unnamed_3
Genes (10): ATG5, ATG7, ATP6V1C1, BACH1, CBS, CHMP5, CHMP6, CISD1, COQ2, CP

Column: 41419_2025_8319_MOESM1_ESM.xlsx-Sup_table_4-Unnamed_4
Genes (10): CTH, CTNND2, CTSA, CTSB, CYBB, CYCS, DHODH, DPP4, FDFT1, FTH1

Column: 41419_2025_8319_MOESM1_ESM.xlsx-Sup_table_4-Unnamed_5
Genes (10): FTL, FTMT, GCH1, GCLC, GCLM, GPX4, GSS, HMGCR, HMOX1, HSPB1

Column: 41419_2025_8319_MOESM1_ESM.xlsx-Sup_table_4-Unnamed_6
Genes (10): IREB2, LPCAT3, MAFG, MAP1LC3A, MAP1LC3B, MAP1LC3B2, MAP1LC3C, NCOA4, NOX1, NOX4

Column: 41419_2025_8319_MOESM1_ESM.xlsx-Sup_table_4-Unnamed_7
Genes (10): NUDCD1, PCBP1, PCBP2, PHKG2, POR, PPP1R1A, PRNP, SAT1, SAT2, SLC11A2

Column: 41419_2025_8319_MOESM1_ESM.xlsx-Sup_table_4-Unnamed_8
Genes (10): SLC1A5, SLC38A1, SLC39A14, SLC39A8, SLC3A2, SLC40A1, SLC7A11, STEAP3, TF, TFRC

Column: 41419_2025_8319_MOESM1_ESM.xlsx-Sup_table_4-Unnamed_9
Genes (6): TP53, TSKU, TXNRD1, UGT1A6, VDAC2, VDAC3

Column: 41419_2025_8319_MOESM1_ESM.xlsx-Sup_table_6-Supplementary_Table_6; 41419_2025_8319_MOESM1_ESM.xlsx-Sup_table_6-Unnamed_10
Genes (74): ACSL1, ACSL3, ACSL4, ACSL5, ACSL6, AIFM2, AKR1C1, AKR1C2, AKR1C3, ALOX15, ATG5, ATG7, ATP6V1C1, BACH1, CBS, CHMP5, CHMP6, CISD1, COQ2, CP, CTH, CTNND2, CTSA, CTSB, CYBB, CYCS, DHODH, DPP4, FDFT1, FTH1, FTMT, GCH1, GCLC, GCLM, GPX4, GSS, HMGCR, HMOX1, HSPB1, IREB2, LPCAT3, MAFG, MAP1LC3A, MAP1LC3B, MAP1LC3B2, MAP1LC3C, NCOA4, NOX1, NOX4, NUDCD1, PCBP1, PCBP2, PHKG2, POR, PPP1R1A, PRNP, SAT1, SAT2, SLC11A2, SLC1A5, SLC38A1, SLC39A14, SLC39A8, SLC3A2, SLC40A1, SLC7A11, STEAP3, TF, TFRC, TP53, TSKU, TXNRD1, VDAC2, VDAC3

Column: 41419_2025_8319_MOESM1_ESM.xlsx-Sup_table_7-Unnamed_1
Genes (18): ACSL5, AKR1C1, AKR1C3, CHMP5, DHODH, DPP4, FTMT, GPX4, HMOX1, MAP1LC3B, NCOA4, NOX1, NOX4, PCBP2, SLC40A1, STEAP3, TSKU, VDAC2
